Paper: PMC12479364 (part 3 of 4)
Gene lists read by software from the paper's tables and supplementary files (Rummagene). Names were converted to human gene symbols, whatever the organism studied; row order is not kept.

Column: 41590_2025_2258_MOESM2_ESM.xlsx-1_5_Tonsil_TFH_clusters-C9_vs_rest
Genes (1020): AAK1, ABCC1, ABCC5, ABCG1, ABI2, ACCS, ACSL6, ACTN1, ADA2, ADAM10, ADAM19, ADGRE5, ADISSP, ADNP2, AFAP1, AFF1, AGTPBP1, AIF1, AKNA, AKT2, ALG9, ALKBH8, ALPK1, AMIGO2, ANK3, ANKRD36, ANKS1B, ANXA1, AOAH, AP2A1, AP2M1, APBA2, APBB3, APOBR, APOL3, APRT, ARAP2, ARHGAP10, ARHGAP5, ARID5A, ARIH2, ARL1, ARL2, ARL3, ARL4A, ARL4C, ARMH1, ARPC1B, ARPP19, ARRB2, ARRDC2, ASAH1, ASCL2, ASPH, ATF3, ATG16L2, ATM, ATP2A2, ATP2B4, ATP5IF1, ATP5MC3, ATP6V0A1, ATP6V1G1, ATP8A1, ATP8B2, ATXN7, BANK1, BASP1, BATF, BAZ2B, BBLN, BBS9, BCCIP, BCL11A, BCL6, BCL9L, BCOR, BEX2, BEX3, BICD2, BID, BIRC2, BIRC3, BLNK, BNIP3, BRMS1, BSG, BTG1, BTG2, BTLA, BTN3A3, C1orf162, C1orf52, C1orf56, CALM1, CALR, CAMK4, CAND1, CAPG, CARD11, CARHSP1, CASD1, CASP3, CASP8, CASP9, CCDC112, CCDC88A, CCL5, CCNH, CCNL1, CCR4, CCR6, CCR7, CD19, CD2, CD200, CD22, CD37, CD38, CD3D, CD40, CD48, CD55, CD59, CD69, CD72, CD74, CD79B, CD82, CD83, CD96, CDC14A, CDC42SE2, CDK19, CDK5R1, CDK6, CDKL2, CDKN2C, CDYL2, CEBPA, CEP128, CEP68, CERS6, CFAP68, CHCHD10, CHCHD4, CHD7, CHI3L2, CHMP1A, CHMP2A, CHPT1, CHST15, CIITA, CISD3, CITED4, CKAP2, CKS1B, CLEC4A, CLEC7A, CLECL1, CLINT1, CLMB, CLOCK, CLTA, CMTM8, CNIH1, CNKSR2, CNPPD1, COA4, COMMD4, COPZ1, CORO1B, COTL1, COX19, COX5A, COX8A, CPM, CREB3L2, CREBL2, CRIM1, CRYBG1, CSF1, CSGALNACT1, CST7, CTLA4, CTNNB1, CTSH, CTSZ, CTTN, CUX1, CWF19L2, CXCR4, CXCR5, CXXC5, CYBB, CYCS, CYTIP, DCTN2, DDAH2, DDX21, DENND3, DENND4A, DGCR6L, DGKD, DLD, DMXL2, DNAJB2, DNAJB9, DNPEP, DOCK10, DPF2, DPH5, DTHD1, DTX1, DTX3, DTX3L, DUSP1, DUSP22, DUSP6, DYNLT3, DYRK2, EBF1, ECHS1, EDN3, EEF1A1, EEF1B2, EEF1G, EEF2, EGR1, EIF2AK2, EIF3E, EIF4A2, EIF4E3, EIF5A2, ELAPOR1, ELOB, EME1, EMID1, EMP3, ENO2, ENTPD1, ENTPD6, EPB41L2, ERMN, ERN1, ESF1, F12, FAHD2B, FAM117B, FAM229A, FAM241B, FAM43A, FAM89A, FAU, FBXL16, FBXL3, FBXL6, FBXW8, FCGRT, FCRL5, FCRLA, FGD6, FGFR1, FKBP11, FKTN, FLI1, FLNA, FLOT1, FLT3LG, FLYWCH1, FNBP1, FNBP4, FOS, FOSB, FRMD4A, FRMD4B, FRY, FTL, FUOM, FURIN, FXYD1, FXYD5, FXYD7, FYCO1, FZD3, GAB3, GADD45B, GALNT1, GAMT, GAPDH, GBGT1, GBP1, GBP2, GCNT4, GCSAM, GDF7, GFOD1, GGA3, GGCT, GIMAP1, GIMAP2, GIMAP5, GIT1, GK, GLCCI1, GLIPR1, GNAQ, GNG4, GNG5, GNG7, GNGT2, GOLGA2, GORASP1, GPATCH4, GPD1L, GPR171, GPR183, GPR65, GPRASP1, GRAMD2B, GSE1, GSN, GSTK1, GSTP1, GZMK, H1-10, H2AC11, H2AC19, H2AZ1, H3-3A, H4C16, HADHB, HAUS4, HDGFL3, HDIP1, HELB, HERC5, HEXD, HEY1, HLA-A, HLA-DMA, HLA-DMB, HLA-DPA1, HLA-DPB1, HLA-DQA1, HLA-DQA2, HLA-DQB1, HLA-DRA, HLA-DRB1, HLA-DRB5, HMCES, HMGB2, HMGN2, HNRNPLL, HRH2, HUS1, HVCN1, ICA1, ICA1L, ICAM2, ICOS, ID2, IDS, IER2, IER3, IER5L, IFI30, IFITM2, IFNGR1, IFRD2, IFT22, IGFBP4, IKZF3, IL18BP, IL21, IL23A, IL4R, IL6R, IL6ST, IL7R, INO80C, INPP5D, IRF8, IRS2, ISG20, ITGA6, ITGAL, ITGB7, ITGB8, ITM2A, ITM2B, ITM2C, ITPR1, JAML, JARID2, JMJD1C, JRKL, JUN, JUNB, JUND, KAT2A, KBTBD7, KCNK5, KCNQ1, KIAA0040, KIAA1671, KIF1B, KIF22, KLF13, KLF2, KLF4, KLF6, KLF9, KLHL3, KLRB1, KMT5A, KSR2, L3MBTL3, LAT, LAT2, LCK, LDHB, LDLR, LEF1, LEPROTL1, LGALS1, LGMN, LIMA1, LIME1, LIMS1, LIX1L, LMO2, LMO4, LPAR6, LPIN2, LRATD2, LRBA, LRP8, LRRC1, LRRC75A, LRRC8B, LSR, LST1, LTB, LXN, LY6E, LY9, MAD2L1BP, MAF, MAFG, MAGEH1, MAL, MAML2, MAN1A1, MAP2K2, MAP2K4, MAP3K10, MAP4K1, MAP4K2, MARCKS, MBIP, MBNL2, MBNL3, MBP, MCM6, MEAF6, MEF2C, MEPCE, MFNG, MGAT4A, MIB1, MICU2, MRPL51, MRPS17, MRTFB, MS4A1, MT-ND2, MT-ND4L, MTMR6, MTUS1, MVB12A, MX2, MYADM, MYB, MYC, MYL12A, MYL6B, MYO1C, MYO1F, MZB1, MZT2B, NAAA, NAB1, NACA, NAF1, NBEAL2, NBPF15, NCALD, NCAPD2, NCF1, NCKAP1, NCOR2, NDUFB1, NDUFB2, NDUFV2, NEIL1, NEK3, NELL2, NFATC1, NFIA, NFKBIA, NFKBIZ, NHLRC2, NHSL2, NIBAN1, NIT1, NKAPD1, NLRP1, NOP53, NOSIP, NOTCH1, NPC2, NPDC1, NR1D2, NR3C1, NR3C2, NUDT7, OBSCN, OGDH, OGFRL1, OSGEPL1, OTULINL, OXR1, P2RX5, PABIR3, PABPC1, PAFAH2, PAG1, PALM2AKAP2, PARP1, PARP14, PARP15, PARP8, PATJ, PCGF6, PCMT1, PCNX1, PDCD1, PDCD6, PDE3B, PDE4B, PDE7A, PDIA5, PDLIM2, PDLIM7, PDP1, PEAK1, PET100, PEX2, PFDN5, PFN1, PGAM1, PHACTR2, PI4K2B, PIEZO1, PIK3AP1, PIK3IP1, PIK3R1, PIK3R3, PIK3R5, PITPNM1, PKM, PKP4, PLA2G12A, PLAAT4, PLAC8, PLCXD2, PLEKHA1, PLP2, PLSCR3, PLXNA3, PM20D2, PMEPA1, PMM2, PMVK, PNRC1, POC1B, POFUT1, POGK, POGLUT3, POLR1G, POLR3B, POP4, POP7, POU2AF1, POU3F1, PPM1K, PPME1, PPP1CA, PPP1CB, PPP1CC, PPP1R10, PPP1R15A, PPP1R15B, PPP1R3F, PPP2CA, PPP3CA, PREX1, PRKCA, PRKCZ, PRKD3, PRKRA, PRKX, PRMT2IP, PRMT9, PROSER1, PSAT1, PSMA5, PSMD12, PSMD14, PSME3IP1, PTGER4, PTK2, PTPN11, PTPN14, PTPN2, PTPN7, PTPRJ, PTTG1, PVALB, QPRT, R3HDM1, RAB11FIP1, RAB27A, RAB33B, RAB37, RAB40B, RABL2B, RAC2, RACK1, RAD23B, RALGPS2, RAP1A, RARA, RASA1, RASA2, RASD1, RASGRF2, RASGRP2, RASGRP3, RBBP7, RBMS1, RCAN3, RCBTB2, RCSD1, RDH10, RECK, RELL1, RELL2, RER1, REXO2, RFLNB, RFTN1, RGCC, RGL4, RGS1, RGS13, RGS14, RGS18, RGS19, RGS3, RHBDF2, RHOA, RHOC, RHOQ, RILPL2, RIMKLB, RIPOR2, RNASEH1, RNF130, RNF144A, RNF19A, RNF214, RNF44, RNFT1, ROMO1, RORA, RP2, RPA3, RPL10, RPL10A, RPL11, RPL12, RPL13, RPL13A, RPL14, RPL17, RPL18, RPL18A, RPL19, RPL21, RPL22, RPL23, RPL23A, RPL24, RPL26, RPL27, RPL27A, RPL28, RPL29, RPL3, RPL30, RPL31, RPL32, RPL34, RPL35, RPL35A, RPL36, RPL36A, RPL37, RPL37A, RPL38, RPL39, RPL4, RPL41, RPL5, RPL6, RPL7, RPL7A, RPL8, RPL9, RPLP0, RPLP1, RPLP2, RPS10, RPS11, RPS12, RPS13, RPS14, RPS15, RPS15A, RPS16, RPS17, RPS18, RPS19, RPS2, RPS20, RPS21, RPS23, RPS24, RPS25, RPS26, RPS27, RPS27A, RPS28, RPS29, RPS3, RPS3A, RPS4X, RPS5, RPS6, RPS6KA3, RPS7, RPS8, RPS9, RPSA, RSAD1, RTP5, RUNX3, S100A10, S100A6, S1PR4, SACS, SAMHD1, SAP30, SARAF, SARDH, SBDS, SBF2, SCAND1, SCCPDH, SCGB3A1, SCLT1, SCML1, SCML4, SEC16A, SEC62, SELENOM, SELL, SELPLG, SEM1, SEPTIN11, SERP1, SGSM3, SGTB, SH2D1A, SH3BGRL, SH3BP5, SHLD1, SIPA1L3, SKI, SKIL, SLC16A10, SLC25A28, SLC2A3, SLC35D2, SLC35G1, SLC39A10, SLC39A6, SLC40A1, SLC52A2, SLC60A2, SLC66A3, SLC7A10, SLC7A5, SLC7A6, SLC9A9, SLFN12L, SMAD1, SMARCE1, SMC3, SMCO4, SMIM14, SNAP47, SNF8, SNRPG, SNTB1, SNX27, SNX6, SNX9, SOCS3, SOD1, SORL1, SOS1, SP110, SPAG9, SPART, SPATS2L, SPCS2, SPECC1, SPN, SPNS3, SPOCK2, SPRY1, SPSB1, SPTSSA, SRFBP1, SRGN, SRSF7, SSR4, ST3GAL1, STAG3, STAMBP, STARD5, STIMATE, STING1, STK17B, STK26, STK39, STMN3, STX11, STX7, STXBP4, SUMO3, SUSD6, SVIL, SWAP70, SYNGR1, SYNJ2, SYNRG, SYT5, SYTL2, SYTL3, TAF1D, TAF4B, TAFA2, TAGAP, TARS3, TBC1D4, TCF20, TCF4, TCL1A, TENT4A, TFEB, TGFB1, TGFBRAP1, THADA, THEM4, THEMIS2, TIFA, TIGIT, TIMM8B, TIMP1, TLE4, TLR10, TMED8, TMEM107, TMEM116, TMEM120B, TMEM134, TMEM147, TMEM170A, TMEM185B, TMEM200A, TMEM263, TMEM38B, TMEM63A, TMEM70, TMEM79, TMSB10, TMUB2, TNFAIP3, TNFRSF13C, TNFRSF18, TNFRSF1B, TNFRSF4, TNFSF10, TNFSF13B, TNRC6C, TOMM7, TOP2A, TOPORS, TOX, TOX2, TPD52, TPP1, TPT1, TRABD2A, TRADD, TRAF1, TRANK1, TRAPPC2, TRAPPC2L, TRAPPC4, TRAT1, TRDMT1, TRIB1, TRIM22, TRIM8, TSC22D1, TSC22D3, TSHR, TSPAN33, TSPAN5, TSPYL4, TTC13, TTC39C, TUBA1A, TUSC2, TVP23C, TWF2, TXK, TXNIP, UBA52, UBA7, UBALD2, UBASH3B, UBQLN4, UBR5, UBTF, UCKL1, UCP2, UFM1, UQCR10, UQCRC2, USP11, USP48, USP6NL, UXS1, UXT, VDAC3, VIM, VPREB3, VPS25, VPS26A, VPS35, VPS37B, WDFY1, WDR35, WDR70, WDR74, WDR86, WNK2, XXYLT1, YME1L1, YPEL5, YWHAQ, ZBP1, ZBTB16, ZC2HC1A, ZC3HAV1, ZFP36, ZFP36L2, ZFYVE28, ZGRF1, ZMAT1, ZMAT2, ZMYM1, ZNF10, ZNF248, ZNF25, ZNF274, ZNF275, ZNF276, ZNF280D, ZNF490, ZNF550, ZNF552, ZNF558, ZNF568, ZNF580, ZNF652, ZNF677, ZNF699, ZNF703, ZNF706, ZNF799, ZNF844, ZNRF1, ZSCAN30

Column: 41590_2025_2258_MOESM2_ESM.xlsx-1_5_Tonsil_TFH_clusters-C10_vs_rest
Genes (348): AARS1, ACSL4, ACTB, ADGRG1, AFDN, AGO2, AGPAT4, AIM2, AKIRIN2, ANKRD11, ANKRD12, ANTXR2, AP5Z1, APLP2, AREG, ARID5B, ASB1, ASNS, ATF4, ATG101, ATG2A, ATP1A1, ATP1B3, ATP5IF1, AVIL, AXIN1, AZIN1, B3GNT5, BACH2, BBC3, BCAT1, BCL10, BCL2, BCL2A1, BCL9L, BICDL1, BIRC3, BLOC1S2, BRAF, BRCC3, BTG1, BUD31, C16orf54, CAMK1D, CAMK2N1, CARS1, CASZ1, CBX6, CCNG1, CCNI, CD2, CD200, CD3D, CD3G, CD44, CD52, CD55, CD58, CDC25A, CDKN1A, CEBPB, CEBPG, CHAC1, CHAC2, CHD2, CHIC2, CHST2, CHSY1, CISD2, CISD3, CKLF, CLDN16, CLDND1, CLEC2B, CLP1, CMSS1, CNBP, CNIH1, CREBRF, CREM, CRY1, CSGALNACT2, CSNK1A1, CSRNP1, CTNNAL1, CTU1, CYSTM1, CYTL1, DDIT3, DDX39A, DNAJB2, DPH3, DR1, DUSP4, DUSP5, EGR2, EIF1, EIF2AK3, EIF2S2, EIF3J, EIF4EBP1, EIF5, ELL2, EMC7, EPRS1, ETS2, EXO5, EZR, FAM107B, FAM241A, FBXO45, FBXO5, FGFRL1, FOS, FOSB, FOXP1, GABARAPL1, GADD45A, GEM, GEMIN8, GK, GLS, GNG4, GOLGA7, GOT1, GSDMD, GSPT1, H1-10, H1-3, H4C5, HDAC5, HECA, HES4, HMGA1, IARS1, ICOSLG, IFNLR1, IL21R, IL23A, IL7R, ILK, IMPACT, INPP5F, IPO5, IRF4, IRGQ, IRS2, ITGAV, ITPRIP, JAK1, JAZF1, JUN, KANK2, KCNK1, KDM6B, KIAA0232, KIAA0586, KLF5, KLHL21, LACC1, LIME1, LMNA, LRRC8C, LRTOMT, MAFG, MAN2B1, MAP1LC3B, MAP2K3, MAP2K6, MAP3K8, MAP4K5, MAP7, MAST4, MBP, MED8, MFHAS1, MMGT1, MPP7, MRPS22, MRPS6, MT-CO1, MT-CO2, MT-CO3, MT1E, MT1F, MT1G, MT1X, MT2A, MTHFD2, MTURN, MYO1F, NAMPT, NANS, NCF1, NCOA7, NDUFV2, NFE2L2, NFKB1, NFKB2, NFKBIB, NMB, NOL4L, NOTCH2NLA, NR3C1, NR3C2, NR4A1, NR4A3, NRIP1, NUCKS1, ODC1, PABPC1, PAFAH1B3, PBX4, PCBP3, PCMT1, PDE4B, PDE4D, PDLIM2, PEA15, PEBP1, PEG10, PFDN2, PGAP1, PHACTR2, PHF20L1, PHLDA1, PIM3, PITPNC1, PJA1, PKIG, PMEPA1, PNKD, POFUT2, POLR3E, POR, PPIL4, PPRC1, PRDM8, PRKCD, PRNP, PSAT1, PSMD14, PSME1, RAB10, RAB22A, RAB33A, RAB7A, RAB8B, RAD1, RAP1B, REL, RELA, RELB, RGCC, RIMKLB, RNF10, RNF19B, RRAS2, RSL24D1, RSPH3, RSRP1, RUBCN, RUNX3, RYBP, SACK1G, SAT1, SEC16A, SERINC1, SERINC3, SERTAD4, SFT2D2, SGPP2, SH3RF2, SHISA2, SHMT2, SLC1A4, SLC1A5, SLC25A19, SLC30A1, SLC30A7, SLC36A4, SLC38A1, SLC38A2, SLC3A2, SLC41A2, SLC4A7, SLC5A3, SLC7A1, SLC7A5, SMCHD1, SNX9, SOS2, SPAG9, SPHK1, SQSTM1, SSTR3, STARD4, STAT5B, STK4, STK40, STX11, SVIL, SYNJ2, TAGLN2, TANK, TARS1, TES, TIMM44, TMBIM6, TMEM107, TMEM161B, TMEM88, TMSB10, TNFRSF12A, TRAF1, TRAT1, TRIB3, TRMT6, TRNT1, TRPV3, TTC33, TTF2, TUBA1C, TUBB2A, TUBB4B, UBALD1, UBAP1, UBE2B, UBE3A, UBR4, USP12, USP14, USP9X, WHAMM, XBP1, YARS1, YWHAB, ZBTB10, ZBTB16, ZBTB43, ZBTB46, ZDBF2, ZFP36L1, ZMYM6, ZNF267, ZNF331, ZNF430, ZSWIM6

Column: 41590_2025_2258_MOESM2_ESM.xlsx-1_5_Tonsil_TFH_clusters-C11_vs_rest
Genes (1429): A1BG, ABHD14A, ABHD14B, ABHD17A, ABRACL, ABTB1, ACP1, ACP5, ACTA2, ACTB, ACTG1, ACTR1B, ADH5, ADI1, ADRM1, ADSL, AFF1, AFF2, AFTPH, AGA, AGFG1, AGO2, AGO3, AGPAT2, AHCTF1, AIP, AKAP11, AKAP9, AKR7A2, ALDOC, ALKBH7, ALOX5AP, ANAPC11, ANAPC15, ANAPC16, ANKHD1, ANKRD11, ANKRD35, ANKRD36, ANKRD36B, ANKRD36C, ANTKMT, ANXA6, ANXA7, AP1S1, AP1S2, AP2M1, AP2S1, APC, APOBEC3G, APRT, ARAP2, ARF5, ARFGEF1, ARFRP1, ARGLU1, ARHGAP21, ARHGAP26, ARHGDIB, ARHGEF12, ARL3, ARL5B, ARL6IP4, ARLN, ARMCX6, ARMH1, ARPC1B, ARPC2, ARPC3, ARPC4, ARPC5, ARPC5L, ARV1, ASCC3, ASF1A, ASH1L, ASPM, ATF7IP, ATG2B, ATOSA, ATP5F1B, ATP5F1C, ATP5F1D, ATP5F1E, ATP5IF1, ATP5MC2, ATP5MC3, ATP5ME, ATP5MF, ATP5MG, ATP5MJ, ATP5MK, ATP5PB, ATP5PD, ATP5PF, ATP5PO, ATP6V0E1, ATP6V0E2, ATP6V1F, ATP9B, ATRAID, ATXN7L3B, AURKAIP1, AVL9, B2M, B4GALT3, B4GALT5, BACC1, BANF1, BAZ2B, BBLN, BCAP31, BCL2, BCL7C, BCLAF1, BDP1, BFSP2, BICDL1, BIN1, BIRC3, BIRC6, BLM, BLOC1S1, BLOC1S2, BLTP1, BLTP3A, BOD1L1, BPTF, BRAF, BRCA2, BRD1, BRI3, BRK1, BRMS1, BRWD1, BRWD3, BSG, BTAF1, BTF3, BUB1, BUD31, C10orf143, C12orf57, C12orf76, C18orf32, C19orf12, C19orf53, C1QBP, C1orf122, C1orf162, CACNA2D4, CALM3, CAMLG, CAND1, CAPZB, CARD16, CASP1, CASP4, CCDC167, CCDC57, CCDC85B, CCDC93, CCNA2, CCNB1IP1, CCNF, CCNI, CCNL1, CCNQ, CCP110, CCS, CCT7, CCT8, CD151, CD2, CD247, CD27, CD2AP, CD320, CD37, CD3D, CD3E, CD3G, CD48, CD5, CD52, CD53, CD6, CD63, CD7, CD99, CDC26, CDCA7L, CDK13, CDK2AP2, CDK6, CDYL, CENPC, CENPU, CEP126, CEP128, CEP15, CEP152, CEP295, CEP350, CEP76, CEP78, CERS2, CFAP36, CFAP44, CFAP68, CFL1, CHCHD1, CHCHD10, CHCHD2, CHCHD4, CHCHD5, CHD1, CHD2, CHD8, CHI3L2, CHID1, CHMP2A, CHMP3, CHMP4A, CHMP6, CHTF18, CHURC1, CIB1, CIITA, CISD3, CKLF, CLASP2, CLIC1, CLNS1A, CLPP, CLTA, CLTB, CMTM3, CMTM7, CMTM8, CNIH1, CNN2, CNTRL, COA1, COA3, COA4, COA6, COASY, COMMD4, COMMD6, COMT, COPE, COPS3, COPS4, COPS5, COPS9, COPZ1, COQ5, CORO1A, CORO1B, COTL1, COX14, COX16, COX4I1, COX5A, COX5B, COX6A1, COX6B1, COX6C, COX7A2, COX7A2L, COX7B, COX7C, COX8A, COXFA4, CPAP, CREBBP, CRIM1, CRIP1, CRY1, CSGALNACT2, CSK, CSNK2B, CTCF, CTDNEP1, CTDSPL2, CTNNBIP1, CTSA, CTSC, CTSD, CUEDC2, CUTA, CYBA, DAD1, DALRD3, DBI, DBNDD2, DBP, DCTN2, DCTN3, DDHD1, DDIT4, DDOST, DDX11, DDX17, DDX3X, DEAF1, DECR1, DEDD2, DENND2D, DEXI, DGKD, DHRS4L2, DHRS7, DHX16, DHX9, DIAPH3, DICER1, DLG1, DMAC1, DMXL2, DNAJB1, DNAJC19, DNAJC4, DNPH1, DPH5, DPM3, DPP3, DPP7, DPY30, DPYD, DRAP1, DTD1, DTX1, DUSP12, DUSP23, DYNLL1, DYNLRB1, EAPP, EBPL, ECH1, ECHS1, ECI1, EDF1, EEF1A1, EEF1B2, EEF1D, EEF1G, EEF2, EID1, EIF3A, EIF3D, EIF3E, EIF3F, EIF3G, EIF3H, EIF3I, EIF3K, EIF3L, EIF3M, ELOB, ELOF1, EMC7, EMC9, EMP3, ENTPD4, EP300, EPB41, EPC2, EPS8L2, ERBIN, ERCC1, ERCC6L2, ERG28, ERGIC3, ERH, ERP29, ESD, ETFB, ETHE1, EVA1B, EVL, EZR, FAAP20, FABP5, FAM3A, FAM3B, FAM50A, FAM89B, FAR1, FARP1, FARP2, FAU, FBLN5, FBLN7, FBXL15, FBXL6, FBXO5, FBXW5, FBXW7, FIBP, FIS1, FKBP1A, FKBP8, FLOT1, FLT1, FLYWCH2, FMC1, FMR1, FNBP4, FOSB, FRYL, FTH1, FTL, FUS, FXYD1, FXYD5, FXYD7, GABARAP, GABARAPL2, GADD45GIP1, GAK, GALK1, GAMT, GAPDH, GBGT1, GBP1, GBP2, GCHFR, GET3, GFER, GFUS, GGCT, GHITM, GIMAP1, GIMAP2, GIMAP4, GIMAP5, GIMAP6, GIMAP7, GLRX, GLRX3, GLS, GMFG, GNAI2, GNG5, GNPTAB, GOLGA4, GOLGA8A, GOLGA8B, GOLGB1, GPATCH2L, GPR108, GPR183, GPRIN3, GPSM3, GPX4, GRHPR, GRK6, GSTK1, GSTO1, GTF2A2, GTF2H5, GTF3C6, GUK1, GYPC, GZMM, H1-3, H1-4, H1-5, H2AC11, H2AC17, H2AC20, H3-3A, H4C3, HADHB, HAL, HAX1, HBS1L, HCST, HDAC3, HDAC4, HDAC7, HDDC2, HECA, HECTD4, HELZ, HERC1, HIF1A, HIGD2A, HIKESHI, HINT1, HIP1, HIP1R, HIPK2, HIPK3, HLA-A, HLA-C, HLA-E, HMBOX1, HMOX2, HNRNPA1, HNRNPAB, HNRNPU, HOOK3, HPCAL1, HPRT1, HSD17B11, HSPA1A, HSPA1B, HSPA6, HSPB1, HSPE1, HTATIP2, ICA1, ICAM3, ID2, IDH3G, IER3IP1, IFI27L2, IFITM1, IFITM2, IFNLR1, IGBP1, IGF2R, IGFBP4, IGFLR1, IL12RB1, IL16, IL27RA, IL32, ILDR2, ILF3, IMPDH1, INCENP, INO80, INTS11, IRF4, IRF7, ISCA2, ISCU, ISG15, ISOC2, ITGAE, ITGB2, ITK, ITM2A, ITM2B, ITPR2, ITPR3, ITSN2, JAGN1, JMJD1C, JOSD2, JPT1, JTB, JUNB, KANK2, KAT6B, KBTBD11, KBTBD4, KCNN4, KCTD17, KCTD20, KDELR1, KDELR2, KDM1B, KDM3A, KDM6B, KDM7A, KGD4, KIAA0232, KLHL6, KLRB1, KMT2A, KMT2C, KNL1, KNTC1, KRT10, KRTCAP2, LAG3, LAGE3, LAMTOR1, LAMTOR2, LAMTOR4, LAMTOR5, LAPTM4A, LAPTM5, LAT, LBR, LCK, LCMT1, LCOR, LCORL, LDHA, LDHB, LEPROTL1, LETMD1, LGALS9, LGMN, LIG1, LIMD2, LIME1, LMAN2, LONRF3, LRIG2, LSM10, LSM2, LSM3, LSM5, LSM6, LSM7, LSP1, LSR, LTAP1, LTB, LY6E, LY6G5C, LY96, LYPLA2, LYRM1, LYRM4, LYSET, LYSMD2, LYST, MACF1, MAD2L1BP, MAF1, MAFB, MAGED2, MAGEH1, MAN2B1, MAP2K2, MAP3K21, MAP4, MAPKAPK3, MATR3, MBNL1, MCM8, MCRIP1, MCRS1, MCTS1, MCUB, MDC1, MDH1, MDH2, MDM2, MDP1, MEA1, MED13L, MED14, MEI1, METRN, METTL26, METTL5, METTL9, MGMT, MGST3, MICOS10, MICOS13, MID1IP1, MIEN1, MIF, MIF4GD, MLH3, MOSPD3, MPC2, MPG, MPST, MRPL11, MRPL13, MRPL15, MRPL21, MRPL23, MRPL28, MRPL33, MRPL34, MRPL36, MRPL4, MRPL43, MRPL47, MRPL51, MRPL52, MRPL54, MRPS15, MRPS21, MRPS24, MRPS33, MRPS34, MRPS7, MT-ATP6, MT-ATP8, MT-CO3, MT-ND1, MT-ND2, MT-ND4, MT-ND4L, MT-ND5, MT-ND6, MT1F, MT1X, MTHFS, MTLN, MTMR4, MTR, MTX2, MVB12A, MVP, MXD4, MYB, MYBL2, MYG1, MYL12A, MYL12B, MYL5, MYL6, MYL6B, MYSM1, MZT2A, MZT2B, NAA10, NAALADL1, NACA, NAMPT, NBAS, NBDY, NBEA, NBEAL1, NBPF14, NCAPG2, NCF1, NCOR2, NDUFA1, NDUFA11, NDUFA12, NDUFA13, NDUFA2, NDUFA3, NDUFA5, NDUFA7, NDUFAB1, NDUFAF3, NDUFB1, NDUFB10, NDUFB11, NDUFB2, NDUFB3, NDUFB4, NDUFB5, NDUFB6, NDUFB7, NDUFB8, NDUFC1, NDUFC2, NDUFS2, NDUFS3, NDUFS4, NDUFS5, NDUFS6, NDUFS7, NDUFS8, NDUFV1, NDUFV2, NEDD8, NEMP1, NENF, NFKB1, NFKBIZ, NFX1, NHP2, NICOL1, NIN, NIPBL, NIPSNAP1, NKTR, NMB, NME2, NME3, NOM1, NOP10, NOP53, NOSIP, NOTCH2NLC, NPDC1, NPIPB4, NPIPB5, NPM1, NR4A3, NSA2, NSD2, NSMCE1, NUCB1, NUCLEOLIN, NUDT14, NUDT16, NUDT2, NUFIP2, NUP153, NUTF2, OAZ1, OCIAD2, OGA, OLFM2, ORAI3, ORC2, OSBPL2, OSBPL8, OST4, OSTC, OTUB1, OTULIN, OXA1L, OXLD1, OXSR1, P2RY11, P2RY8, PAFAH1B3, PARD3, PARK7, PASK, PAXBP1, PBRM1, PCM1, PDCD1, PDCD2, PDCD5, PDCD6, PDHB, PDLIM2, PDLIM7, PEBP1, PEF1, PEPD, PET100, PFDN4, PFDN5, PFN1, PGAM1, PGK1, PGLS, PHB1, PHB2, PHF3, PHIP, PHKG1, PHPT1, PIBF1, PIK3CB, PIK3R1, PIN1, PITHD1, PKN2, PLA2G2C, PLAAT4, PLAC8, PLCG2, PLCL2, PLEKHF1, PLEKHJ1, PLIN2, PLP2, PMF1, PMM1, PMM2, PMVK, PNKD, PNN, POLD4, POLK, POLR1D, POLR1H, POLR2E, POLR2F, POLR2G, POLR2J, POLR2L, POLR3GL, POMP, POP5, POP7, POU2F1, PPA1, PPCS, PPDPF, PPFIA1, PPIA, PPIB, PPP1CA, PPP1CC, PPP1R15B, PPP1R18, PPP1R7, PPP4C, PPT1, PRAF2, PRDM2, PRDX2, PRDX6, PRELID1, PRF1, PRG4, PRKAG1, PRPF3, PRPF31, PRR13, PRR14L, PRR7, PRRC2B, PRRC2C, PRRG4, PSMA1, PSMA2, PSMA4, PSMA5, PSMA7, PSMB1, PSMB10, PSMB2, PSMB3, PSMB4, PSMB6, PSMB7, PSMB8, PSMB9, PSMC1, PSMC4, PSMC5, PSMD3, PSMD4, PSMD8, PSMD9, PSME1, PSME2, PSMF1, PSMG2, PSTPIP1, PTBP2, PTMA, PTMS, PTPN6, PTRHD1, PTTG1, PVALB, PXK, PYCARD, PYM1, PYURF, QTRT1, R3HCC1, RAB30, RAB33A, RAB5IF, RABAC1, RAC2, RACK1, RAD54B, RANBP2, RAP1A, RASAL3, RBCK1, RBIS, RBM15, RBM25, RBM3, RBM5, RBX1, REL, RER1, RERE, RESF1, REV1, REV3L, REX1BD, RFXANK, RGL4, RGS10, RGS14, RHOC, RHOF, RHOG, RIF1, RIPOR2, RLF, RNASEK, RNASET2, RNF169, RNF181, RNF19A, RNF7, RNFT1, RNPEPL1, ROMO1, RPA2, RPA3, RPL10, RPL10A, RPL11, RPL12, RPL13, RPL13A, RPL14, RPL15, RPL17, RPL18, RPL18A, RPL19, RPL21, RPL22, RPL23, RPL23A, RPL24, RPL26, RPL27, RPL27A, RPL28, RPL29, RPL3, RPL30, RPL31, RPL32, RPL34, RPL35, RPL35A, RPL36, RPL36A, RPL36AL, RPL37, RPL37A, RPL38, RPL39, RPL4, RPL41, RPL5, RPL6, RPL7, RPL7A, RPL8, RPL9, RPLP0, RPLP1, RPLP2, RPP25L, RPS10, RPS11, RPS12, RPS13, RPS14, RPS15, RPS15A, RPS16, RPS17, RPS18, RPS19, RPS2, RPS20, RPS21, RPS23, RPS24, RPS25, RPS26, RPS27, RPS27A, RPS27L, RPS28, RPS29, RPS3, RPS3A, RPS4X, RPS5, RPS6, RPS6KB2, RPS7, RPS8, RPS9, RPSA, RRP36, RSL24D1, RTRAF, RUNX2, RWDD1, RWDD4, S100A4, S100A6, S1PR4, SAE1, SAMD8, SAP18, SCGB3A1, SCML4, SCP2, SDHAF2, SDHC, SDHD, SEC11A, SEC61B, SEC61G, SECISBP2L, SELENOF, SELENOH, SELENOM, SELENOT, SELENOW, SEM1, SERF2, SERP1, SERPINB1, SETD2, SETX, SF3B5, SF3B6, SFPQ, SH2D2A, SH3BGRL, SH3BGRL3, SH3RF2, SH3YL1, SHARPIN, SHCBP1, SHISA5, SHPRH, SIGIRR, SIPA1L2, SIT1, SKA1, SKI, SKP1, SLAMF1, SLC1A4, SLC20A1, SLC25A3, SLC25A5, SLC25A6, SLC27A5, SLC2A4RG, SLC35D2, SLC38A1, SLC4A7, SLC52A2, SLC7A1, SLC9D1, SLF1, SMAD7, SMARCA2, SMARCA5, SMC1A, SMC5, SMC6, SMCHD1, SMDT1, SMG1, SMIM26, SMIM29, SMURF2, SNAPC2, SNF8, SNRPB, SNRPB2, SNRPC, SNRPD1, SNRPD2, SNRPF, SNRPN, SNU13, SNX13, SNX17, SNX25, SNX3, SNX6, SOD1, SOS1, SOX4, SPAG7, SPAG9, SPCS1, SPCS2, SPDL1, SPEN, SPINT2, SPNS3, SPRED2, SRI, SRP14, SRP9, SRSF9, SS18L2, SSBP1, SSBP4, SSNA1, SSR2, SSR4, SSU72, STAG1, STING1, STK16, STMN3, STMP1, STOML2, STUB1, STX4, STX8, SUCLG1, SUGP2, SUMO1, SUMO2, SUPT4H1, SURF1, SUSD3, SVBP, SWI5, SYCP2, SYF2, SYNE2, SYTL1, SYTL2, TAB2, TAB3, TADA3, TAF1, TAF10, TAF12, TASOR2, TATDN1, TAX1BP3, TBC1D10C, TBCA, TBCB, TCEAL8, TCF12, TCF7, TET2, TEX264, TFPT, TFRC, THOC6, THOC7, THYN1, TIGIT, TIMM13, TIMM8B, TIMM9, TIMMDC1, TIMP1, TKT, TLK2, TMA7, TMBIM4, TMCO1, TMEM101, TMEM121, TMEM126A, TMEM134, TMEM141, TMEM14A, TMEM14B, TMEM14C, TMEM160, TMEM161B, TMEM179B, TMEM204, TMEM219, TMEM230, TMEM238, TMEM256, TMEM258, TMEM35B, TMEM50A, TMEM59, TMEM60, TMEM70, TMEM9B, TMSB10, TMSB4X, TNFRSF13C, TNFRSF14, TNFRSF4, TNFSF12, TNKS, TNS4, TOMM20, TOMM22, TOMM6, TOMM7, TOPBP1, TP53BP1, TP53INP1, TPGS1, TPI1, TPRKB, TPT1, TRAF3IP3, TRAPPC1, TRAPPC2L, TRAPPC4, TRAPPC5, TRAPPC6A, TRIB3, TRIM73, TRIO, TRIP11, TRIP12, TRIR, TRMT112, TRPM7, TRPV3, TRRAP, TSC22D4, TSG101, TSHR, TSPAN17, TSPO, TSR3, TSTD1, TTC21B, TTC39C, TUBB2A, TUFM, TULP4, TUSC2, TUT4, TWF2, TXN2, TXNL1, U2AF1L4, UBA52, UBASH3A, UBB, UBC, UBE2D2, UBE2E3, UBE2L3, UBE2L6, UBE2M, UBE3A, UBL5, UBN2, UBR1, UBR2, UBR4, UBXN1, UBXN7, UCP2, UFC1, UHRF2, UNC119, UQCR10, UQCR11, UQCRB, UQCRC2, UQCRFS1, UQCRH, UQCRQ, URB1, URM1, UROS, USF2, USP33, USP34, USP37, USP7, USP9X, UTRN, UXT, VAMP5, VAMP8, VAV3, VDAC1, VDAC2, VDR, VEGFB, VIL1, VIM, VMA22, VPS13A, VPS13C, VPS25, VPS28, VPS37B, VPS51, VPS53, WASHC3, WDR83OS, WRN, XPO1, XRCC2, YBEY, YIPF3, YTHDC1, ZBED11, ZBTB11, ZBTB37, ZC3H7A, ZCRB1, ZDBF2, ZDHHC12, ZEB2, ZFAND1, ZFAND5, ZFYVE16, ZFYVE28, ZMAT5, ZMYM2, ZNF107, ZNF141, ZNF207, ZNF248, ZNF25, ZNF26, ZNF277, ZNF281, ZNF292, ZNF316, ZNF32, ZNF326, ZNF354B, ZNF354C, ZNF407, ZNF414, ZNF428, ZNF451, ZNF524, ZNF581, ZNF585A, ZNF638, ZNF688, ZNF71, ZNHIT1, ZNHIT3, ZNRF1, ZZEF1

Column: 41590_2025_2258_MOESM2_ESM.xlsx-3_XY_genes-Unnamed_2
Genes (92): ACSL6, ACTG1, ANK3, ANKRD34B, ASCL2, C1orf162, CD28, CD48, CD52, CD79A, CD84, CMTM7, CNN2, CRIM1, CXXC5, ELF1, FAM3B, FLOT1, FYB1, GBGT1, GIMAP2, GIMAP4, GIMAP5, GIMAP6, GIMAP7, GNG4, GPR183, HAL, HES6, ID2, IFITM1, IGFBP4, IL32, IL7R, INHBB, KLRB1, LIMA1, LIME1, LTB, LY96, MAF, MAFB, P2RY8, PAGE5, PDE4DIP, PHTF2, PLAAT4, PLAC8, PNRC1, PPP1CC, PTGER4, PTMS, PTPN14, PTPRC, PVALB, RIMS4, RNF19A, RPL10, RPL11, RPL13A, RPL18A, RPL26, RPL30, RPL7, RPLP1, RPS11, RPS12, RPS13, RPS14, RPS15, RPS15A, RPS2, RPS27, RPS28, RPS29, RPS7, RPS8, S100A4, SAMHD1, SESN3, SLC7A10, SLFN5, SNX6, SOX4, STOM, TBC1D4, TCF7, TIMP1, TTC39C, WNK2, YPEL1, ZFYVE28

Column: 41590_2025_2258_MOESM2_ESM.xlsx-3_XY_genes-Unnamed_3
Genes (95): ASCL2, B2M, CCND2, CD40LG, CD53, CD79A, CDK5R1, CHI3L2, CIRBP, CLDN1, CNIH3, COMMD6, CORO1B, COX7C, CXCR4, CXXC5, DCTN3, DHRS7, EEF1A1, EEF1D, FAU, H2AZ1, HEY1, HINT1, HLA-A, HLA-C, ICA1, LAT, MACF1, MAFB, NACA, NCOR2, NDUFB2, P2RY8, PDCD1, PFDN5, POU2AF1, PVALB, RACK1, RNF213, RPL10, RPL11, RPL15, RPL17, RPL18, RPL19, RPL21, RPL22, RPL26, RPL29, RPL3, RPL30, RPL32, RPL34, RPL35A, RPL37, RPL41, RPL5, RPL6, RPL7A, RPL8, RPLP1, RPS13, RPS14, RPS15, RPS15A, RPS23, RPS25, RPS27, RPS27A, RPS28, RPS3, RPS3A, RPS6, RPS7, RTP5, SCGB3A1, SELENOW, SMCO4, SMPD3, SNAP47, SNRPN, SPCS1, SRP14, SSR2, SYNE2, SYPL1, TIGIT, TOX2, UBA52, UQCR10, UQCR11, VAMP8, WDR83OS, YPEL3

Column: 41590_2025_2258_MOESM2_ESM.xlsx-3_XY_genes-Unnamed_4
Genes (92): AAK1, ADGRG1, AFF3, AKAP5, APOL6, ARMH1, ASAP1, ATP2B4, BCL6, CADM1, CARS1, CASP1, CCND2, CCR5, CD3D, CDKL2, CEBPA, CEP128, CHST2, CORO1A, CPNE2, CSF1, CTLA4, CTSA, CXCR6, DNPH1, DOK2, DUSP16, DUSP4, ENTPD1, EPN2, ETV7, FAM167A, FAM53B, FLT1, FOXB1, GMFG, HCST, HERPUD1, IFI27L2, IKZF3, IL10, IL21, IL2RA, IL32, IL7R, IQGAP2, ISG20, KLRB1, LAG3, LAPTM5, LGMN, MAF, MCUB, METRN, MYO1F, NAMPT, NAP1L4, NDUFV2, PBXIP1, PRDM1, PVALB, RCSD1, RGS1, RNF213, RORA, RUNX2, RUNX3, SELPLG, SERPINB6, SH2D2A, SLC31A2, SLC7A10, SMIM43, SNX29, SOCS3, SORL1, SYTL2, SYTL3, TCF7, TENT5C, TNFRSF1B, TNIP3, TPM4, TPT1, TRIB1, TSC22D1, TSHR, TTC39C, TULP4, TYMP, ZBP1

Column: 41590_2025_2258_MOESM2_ESM.xlsx-3_XY_genes-Unnamed_5
Genes (88): ALDOC, ALPK2, ARMH1, BIRC3, BIRC5, CD52, CEP55, CHI3L2, COL18A1, CORO1B, COTL1, CPNE2, CREM, CXCL13, CXCR5, CXXC5, DIAPH3, DUSP4, E2F2, FBLN7, FOXB1, FOXP1, FYB1, FZD3, GAPDH, GCNT4, GDF7, GIMAP4, HLA-DMB, HLA-DPA1, HLA-DPB1, HLA-DRB1, HMGB2, ID3, IER5, IFITM1, IGFBP4, IL16, ITM2A, JUN, KCNK5, LIMS2, LMO7, MND1, MTUS1, NAP1L2, NEK2, NFKBIA, NPIPB15, NTRK3, NUCB2, PASK, PDCD1, PGAP1, PLAC8, PON2, PPP1CC, PRDM1, PTMS, PVALB, QPRT, RESF1, RETREG1, RGCC, RNASET2, RPS4X, RRM2, RUNX3, SCGB3A1, SCML4, SERPINB6, SFMBT2, SMCO4, SMPD3, SNX9, SRSF7, ST8SIA1, STAT1, SYTL3, TCF7, THADA, TMEM123, TOX, TOX2, TRIM8, VPS37B, ZFY, ZNRF1

Column: 41590_2025_2258_MOESM2_ESM.xlsx-3_XY_genes-Unnamed_6
Genes (96): AAK1, ADD3, AGFG1, ANKRD34B, APOL6, ARHGAP10, ARL4C, ASCL2, BATF, BCL2, BTLA, CA8, CAV1, CD200, CD82, CD8B2, CEBPA, CRIP1, CXCL13, CXXC5, ELAPOR1, ENO1, EPOP, FAM3B, FILIP1L, FLT1, GBP2, GIMAP1, GIMAP5, GNAS, GNG4, GPR183, HACD1, HAL, HIF1A, HIVEP1, ICA1, IL21, IL4, IL7R, INHBB, IRF4, ITGB8, ITM2A, KIF21A, KLRB1, KSR2, LBH, LHFPL6, LIF, LIME1, MAN1A1, MAP7, MYO1F, NCF1, NCOA7, NDUFB2, NFATC1, NFKBID, NHP2, PAGE5, PDCD1, PEBP1, PEG10, PKM, PON2, POU3F1, PPP1CC, PRKRA, PRMT1, PRNP, PTPN11, PTPN14, RAB11FIP1, RDH10, RILPL2, RIMS4, SFXN1, SGPP2, SLC7A10, SLFN5, SMC5, SOD1, SOX4, SRGN, STX11, TFDP2, TIGIT, TNFAIP8, TNFRSF18, TNFRSF4, TNFSF14, TOX, TPT1, UQCRC2, XXYLT1

Column: 41590_2025_2258_MOESM2_ESM.xlsx-3_XY_genes-Unnamed_7
Genes (92): ACOT7, ARAP2, ASAP1, CASD1, CCDC6, CCND2, CCR7, CD40LG, CD79A, CD84, CDK5R1, CDK6, CDYL2, CHI3L2, CIMAP1B, CLDN1, CNIH3, CRIP1, CXXC5, DHRS7, DTHD1, DUSP5, ETS1, FKBP5, FLNA, FUOM, GBP1, GNG4, GPR65, GSE1, HECTD4, HEY1, IKZF2, IKZF3, IL6ST, INHBB, ITGB8, ITPKB, KAT6B, KIAA1671, LDHA, LDLR, LIME1, LPP, MSI2, MT2A, NAMPT, NDUFB2, NFIA, NIN, NR3C1, ODC1, P2RY8, PHACTR2, PLP2, POU2AF1, PRKCH, PTPN14, PTPRC, PVALB, RGCC, RNF19A, RTP5, S100A6, SCGB3A1, SERTAD4, SESN1, SH2D1A, SH2D2A, SLC9A9, SMAD1, SMCO4, SMPD3, SOCS3, ST8SIA1, STK39, TCF7, TENM1, TFDP2, TIGIT, TMSB10, TOX, TOX2, TPT1, TRIM8, TYMP, UBTF, VIM, WNK2, XXYLT1, ZBTB10, ZNF703

Column: 41590_2025_2258_MOESM2_ESM.xlsx-3_XY_genes-Unnamed_8
Genes (99): ANP32E, ASF1B, ASPM, ATAD2, AURKB, BIRC5, BRCA1, BRCA2, CCNA2, CCNB1, CCNB2, CDC6, CDCA5, CDCA8, CDK1, CDKN3, CDT1, CENPE, CENPF, CENPM, CENPU, CENPW, CEP55, CHEK1, CKS1B, CLSPN, DEK, DHFR, DLGAP5, DNAJC9, DUT, ENO1, ESCO2, FAM111B, FBXO5, FEN1, GAPDH, GINS2, GMNN, GTSE1, H1-5, H2AC12, H4C3, HMGB1, HMGB2, HMGN2, HMMR, HNRNPAB, JPT1, KIF11, KIF2C, KIFC1, KNL1, LMNB1, MAD2L1, MCM2, MCM3, MCM4, MCM5, MCM6, MCM7, MKI67, MND1, MXD3, MYBL2, NASP, NCAPG2, NCAPH, NDC80, NUF2, NUSAP1, PCLAF, PCNA, PNRC1, POLQ, PPIA, PTMA, PTTG1, RAD51, RANBP1, RRM1, RRM2, SGO1, SHCBP1, SMC2, SMC4, SNRNP25, STMN1, TK1, TMEM106C, TOP2A, TPX2, TUBA1B, TUBB, TYMS, UBE2C, UBE2T, UHRF1, ZWINT

Column: 41590_2025_2258_MOESM2_ESM.xlsx-3_XY_genes-Unnamed_9
Genes (99): ATP5F1E, B2M, BTF3, CCNI, CFL1, CHCHD2, COMMD6, COXFA4, EEF1A1, EEF1B2, EEF1G, EIF3K, FAU, GAPDH, HINT1, HLA-C, LDHB, NACA, NPM1, PFDN5, PFN1, PLCG2, PSME1, PTMA, RACK1, RPL10, RPL10A, RPL11, RPL12, RPL13, RPL13A, RPL14, RPL15, RPL17, RPL18, RPL18A, RPL19, RPL21, RPL22, RPL23A, RPL24, RPL26, RPL27, RPL27A, RPL28, RPL29, RPL3, RPL30, RPL32, RPL34, RPL35, RPL35A, RPL36, RPL37, RPL37A, RPL39, RPL4, RPL41, RPL5, RPL6, RPL7, RPL7A, RPL8, RPL9, RPLP0, RPLP1, RPS10, RPS11, RPS12, RPS13, RPS14, RPS15, RPS15A, RPS16, RPS17, RPS19, RPS2, RPS20, RPS21, RPS23, RPS24, RPS25, RPS26, RPS27, RPS27A, RPS28, RPS29, RPS3, RPS3A, RPS5, RPS6, RPS7, RPS8, RPS9, RPSA, SET, SSR2, TPT1, UBA52
